Paper: PMC13748591
Source: Rummagene, which extracts columns of genes from supplementary tables. Genes are given as human symbols even where the study used another organism, and not in the table's order.

Column: 44321_2026_530_MOESM6_ESM.xlsx-Dataset_EV1-Dataset_EV1
Genes (1375): AARD ABCA10 ABCA5 ABCA6 ABCA8 ABCA9 ABCB5 ABCC10 ABCC3 ABCD4 ABHD4 ABRACL ACAD8 ACADL ACBD3 ACKR1 ACKR4 ACP1 ACSL5 ACSS3 ACVR1 ACVRL1 ADAM17 ADAM28 ADAM33 ADAMTS10 ADAMTS17 ADAMTS18 ADAMTS3 ADAMTSL1 ADAMTSL4 ADARB1 ADCY4 ADGRA2 ADGRD1 ADGRE5 ADGRL4 ADRA1A ADSS2 AGBL3 AK9 AKAP13 AKIRIN2 AKR1C1 AKR1C3 ALDH18A1 ALG13 ALG9 ALKBH7 ALPL AMOTL1 ANAPC13 ANGPT4 ANGPTL2 ANK2 ANKHD1 ANKRD13C ANKRD65 ANKS1A ANXA1 ANXA7 AP1AR AP2A2 AP2B1 AP4S1 APCDD1 APOBEC3D APOBEC3F ARAP3 ARFGEF2 ARHGAP20 ARHGAP21 ARHGAP23 ARHGAP26 ARHGAP28 ARHGAP6 ARHGEF3 ARL6IP1 ARL8A ARMC1 ARRDC3 ASF1B ASH2L ATAD2 ATAD2B ATAD5 ATF7 ATG14 ATG4A ATIC ATL1 ATOH8 ATP2B1 ATP5F1E ATP5MG ATP6V1C1 ATP8B2 AZIN1 B3GALT2 B3GALT6 B3GALT9 B3GAT3 B3GNT8 BACH2 BARD1 BAZ2B BBS12 BBS9 BCAR1 BCORL1 BDH2 BEND7 BEST1 BHMT BHMT2 BICC1 BIK BIRC2 BMP2 BOC BRD10 BRI3BP BRIX1 BROX BSPRY BTBD19 BUB1B BZW1 C11orf21 C16orf54 C17orf58 C18orf54 C1S C1orf174 C20orf144 C2orf69 C3 C3orf62 C5orf15 C7 C8orf33 CAB39 CABP1 CACNA1G CADM3 CALCOCO1 CALCRL CALM2 CAMTA1 CAPN3 CAPN5 CAPN6 CAPRIN1 CASP10 CASP3 CASP4 CASP6 CASP8AP2 CBLN3 CBX1 CBX3 CBX4 CCBE1 CCDC126 CCDC146 CCDC171 CCDC82 CCL21 CCL3 CCM2L CCN1 CCNA2 CCNB1 CCNF CCNL1 CCT4 CD160 CD163L1 CD180 CD1C CD2AP CD34 CD84 CD9 CDAN1 CDCA4 CDH13 CDH23 CDK14 CDK15 CDK6 CDKN1B CDS1 CELF2 CELSR3 CENPF CENPQ CENPT CEP112 CEP162 CEP55 CEP83 CEP85L CES1 CETN2 CFAP263 CFH CFI CHIT1 CHL1 CHMP4A CHMP5 CHRNB1 CISD2 CLASP2 CLDN11 CLDN5 CLDN7 CLEC11A CLEC16A CLEC1A CLK4 CLSPN CLTC CLTRN CMTM4 CNKSR1 CNN1 CNRIP1 CNST CNTNAP3B COA6 COL6A1 COL6A6 COLQ COMMD3 COMMD8 COPS3 COPS4 COPS5 COPZ2 COX6A1 COX6C CPEB1 CPM CPNE3 CPNE7 CPQ CPT1C CPVL CPXM1 CPZ CR1 CREB3 CREB5 CRELD2 CRISPLD2 CRNKL1 CROT CRTAP CRYZL1 CSDC2 CSNK2A1 CSRNP1 CSRNP3 CSTF3 CTNNB1 CTSK CTTNBP2 CUX1 CXCL12 CXCR6 CYB561 CYB5R2 CYB5R3 CYB5R5 CYBA CYFIP1 CYGB CYP2R1 CYRIB DAAM2 DARS2 DBNL DCHS1 DCLK1 DCN DCSTAMP DCTPP1 DCUN1D3 DDAH2 DDB2 DDOST DDX19A DDX23 DDX24 DDX46 DENND5B DEPDC1 DERL1 DHRS13 DHRS9 DIS3L DISC1 DMAC1 DMTF1 DNAAF5 DNAAF9 DNAJA3 DNAJA4 DNAJC1 DNAJC10 DNAJC30 DNAL4 DOCK11 DOT1L DPM3 DPY19L4 DPYSL2 DSN1 DST DSTN DSTYK DTL DTX3L DUSP1 DXO DYNC1I1 DYNLL2 DYNLT1 DYNLT4 E2F1 EBAG9 EBF1 EBF2 ECI1 ECM2 EDA2R EDEM3 EDNRA EDNRB EEF1A2 EFEMP1 EFR3A EGFLAM EGR1 EGR2 EIF2S2 EIF3H EIF3J EIF4E EIF5B EIF6 ELMO1 ELMOD3 ELOB EMC2 EMILIN2 ENOPH1 ENPP2 ENTPD7 ENTR1 ENTREP1 EOGT ERBB3 ERICH1 ERLIN2 ERVMER34-1 ESR2 ESRP1 EVC2 EWSR1 EXOC8 F3 FADD FAM107A FAM117B FAM13A FAM13C FAM180A FAM186A FAM204A FAM20A FAM222B FAM76A FAM91A1 FANCB FANCF FARS2 FASTKD1 FASTKD3 FAT3 FAT4 FAXDC2 FBL FBLN2 FBXL19 FBXL6 FBXL7 FBXO38 FBXO45 FBXO46 FBXO5 FCHSD1 FCRL2 FEN1 FERMT3 FGF7 FHAD1 FHOD3 FIRRM FIZ1 FKBP2 FKRP FLG FLG2 FLI1 FLOT2 FLRT2 FLT1 FLT3LG FLT4 FLVCR1 FLYWCH2 FMO1 FMO4 FNBP1 FNDC3A FOLR2 FOS FOSB FOXN3 FOXO1 FOXO3 FOXP2 FRAS1 FREM1 FUNDC2 FUT2 FXR1 FXYD3 FYRD1 G6PC3 GARRE1 GAS1 GAS6 GATAD2A GATAD2B GBE1 GDF11 GDF7 GDPD1 GET3 GFPT1 GFUS GGCT GGPS1 GGT5 GID8 GIMAP5 GIMAP8 GIPC1 GIPC2 GJB7 GKAP1 GLG1 GLO1 GLT8D2 GNA12 GNA13 GOLGA6L10 GOLGA8J GOLM1 GOLPH3 GOLPH3L GPATCH2 GPHN GPLD1 GPN3 GPNMB GPR137B GPR160 GPRASP1 GPRASP2 GPS2 GRB2 GRIA4 GRID1 GRIP2 GRM6 GRSF1 GRTP1 GSDME GSN GSTCD GSTK1 GSTM2 GSTM5 GTF2A2 GTF3A GTF3C4 GULP1 GYG1 GYPC H1-4 H2AC15 H2AC6 H3-3A H4C14 H4C5 H6PD HAAO HACD3 HAND2 HDAC11 HDAC9 HDGF HDHD2 HDHD5 HDIP1 HDX HEPH HEXD HFE HIF3A HIGD1A HIPK3 HLA-DRB5 HMCN1 HMGB3 HMGCS1 HMGN3 HNRNPAB HNRNPC HNRNPH2 HNRNPLL HOOK1 HOXA2 HOXA5 HOXA7 HOXB6 HOXD3 HOXD4 HPRT1 HPS5 HRH2 HRNR HS3ST2 HSBP1 HSF1 HSPA12B HSPA13 HSPE1 HSPG2 HTATSF1 IARS2 ID4 IDH3A IFFO1 IFNGR1 IFT57 IFT70A IGF1 IGF2R IGFBP6 IGSF10 IK IL18 IL18R1 IL33 IL3RA ING3 ING4 INSL6 INSYN2B IPO7 IQANK1 IQCH IRAG1 IRAK3 IRF6 IRX1 IRX5 ISLR ITGA1 ITIH3 ITIH5 ITPA ITPRIP ITSN1 ITSN2 JAM2 JAML JAZF1 JPT2 JUN KCNC4 KCNIP2 KCNMB1 KDF1 KDM8 KDR KIAA1958 KIF18B KIF2C KIF5B KIRREL1 KLF4 KLHL36 KMO KMT2A KNL1 KNOP1 KPNA3 L2HGDH LAMA4 LAMTOR5 LAYN LBH LCA5L LCNL1 LDB2 LEPR LHCGR LHFPL2 LHPP LIFR LILRA1 LILRB3 LILRB5 LIMK1 LIMS2 LMBR1L LMCD1 LMOD1 LMTK2 LNX2 LOX LPP LRATD2 LRFN5 LRIG3 LRP1 LRP11 LRP4 LRRC59 LRRK2 LRRN2 LRRN4CL LRRTM2 LSAMP LSM1 LSM5 LSMEM2 LSR LTAP1 LTBP2 LYAR LYPLA1 LYRM7 LYSMD2 LYSMD4 MACIR MACO1 MAD2L1 MAEA MAL2 MAN1C1 MAN2A1 MAN2A2 MAP3K4 MAP3K5 MAP3K8 MAP4K4 MAP7 MAP7D1 MAP7D3 MAPK8IP2 MAPKAPK2 MARCHF5 MARCKSL1 MARK2 MCAT MCL1 MCOLN1 MDFIC MEAF6 MEIS1 MEIS2 METTL15 METTL24 METTL2A METTL4 METTL9 MFAP4 MIB1 MISP MLF2 MLLT10 MLST8 MMADHC MME MMP19 MMP2 MMP25 MMRN1 MMRN2 MN1 MOB3C MOCS2 MOCS3 MON1A MON2 MORN2 MOV10 MPND MRC1 MRC2 MRNIP MRPL11 MRPL18 MRPL3 MRPL41 MRPL43 MRPL45 MRPL47 MRPL49 MRPL51 MRPS14 MRPS15 MRPS18B MRPS23 MRPS24 MRPS25 MRPS26 MRPS34 MRPS7 MSANTD7 MSRB1 MSRB3 MTBP MTDH MTFR1L MTHFD2 MTMR4 MVB12A MYCT1 MYO1G MYO5B MYRIP NAA20 NAA50 NAALAD2 NAGK NARS1 NAV3 NBN NBPF8 NCAM1 NCMAP NDFIP2 NDNF NDUFAF6 NDUFB3 NDUFB4 NDUFC1 NDUFS2 NEK2 NEK3 NEK9 NFKBIZ NHERF1 NIBAN3 NID2 NIPSNAP1 NLRP1 NLRP3 NLRX1 NME1 NODAL NOL3 NOP58 NPC1 NPIPA9 NPIPB12 NPIPB2 NPIPB4 NPM1 NPR1 NR2C1 NR2F1 NR3C1 NR3C2 NR4A3 NR5A2 NRG1 NRN1 NRP1 NSA2 NSD3 NSMCE2 NSUN6 NT5E NTNG1 NUBPL NUCKS1 NUFIP1 NUFIP2 NUMB NUP214 NUSAP1 OBI1 OCLN OGN OLA1 OR2A1 OR52H1 OR52I2 OSGIN1 OSR1 OSR2 OTOGL OVOL1 OVOL2 OXSR1 OXTR P2RY1 PABPC1 PAICS PAIP1 PAK6 PAPLN PAPPA PAQR4 PARP15 PARP2 PARPBP PARVA PARVG PAX8 PAX9 PBRM1 PCBP1 PCCA PCDH7 PCDHB11 PCDHB12 PCDHB6 PCDHB8 PCDHGA10 PCDHGA11 PCDHGA2 PCDHGA4 PCDHGB3 PCDHGC3 PCDHGC4 PCDHGC5 PCGF6 PCK2 PCMT1 PCNA PCNX1 PDCD2 PDCD7 PDE1A PDE1B PDE2A PDGFRA PDGFRB PDGFRL PDIA3 PDK4 PDPN PDXP PDZD11 PEAR1 PEBP1 PECAM1 PELI2 PEMT PER1 PFDN2 PFDN6 PGAM5 PGBD2 PGM5 PHAX PHF1 PHF14 PHKG2 PHLDB1 PHYHIPL PIAS1 PICALM PID1 PIGM PIGV PIGX PIK3C2G PIK3R5 PILRA PINK1 PKD2 PKM PLCB2 PLEKHF2 PLEKHH2 PLEKHN1 PLGLB2 PLGRKT PLK1 PLN PLPP1 PLPP3 PLS1 PLTP PNMA1 PNRC2 PODN POLB POLD2 POLE3 POLG2 POLR1B POLR1D POLR2H POLR2K POLR2M POMK POP1 POT1 PPARG PPAT PPFIBP1 PPIA PPP1R10 PPP1R15A PPP1R16A PPP1R16B PPP2R5E PRC1 PRDM11 PRDM8 PRDX1 PRDX2 PRDX4 PRELID3A PRELID3B PRICKLE2 PROS1 PROX1 PROX2 PRR15L PRR5-ARHGAP8 PRRG3 PRRT1 PRSS36 PRTG PRXL2B PRXL2C PSD PSENEN PSMD14 PSME3 PSPC1 PTCH2 PTGDR PTGDS PTGIS PTMA PTP4A1 PTPN21 PTPRG PXDN PXN PYGO2 PZP R3HDM1 RAB10 RAB11A RAB18 RAB2A RAB3A RAB3C RABGAP1L RAD21 RAD23B RAD51C RAD54B RAD9A RAMACL RAPGEF1 RARB RARRES2 RASD1 RASGEF1B RASSF4 RBBP9 RBM12 RCAN3 RCC2 RCCD1 RCHY1 RCN2 RCN3 RECK RFTN2 RFX5 RFX8 RGL1 RGS10 RHD RHOJ RIDA RILP RIOK3 RIPK2 RIPOR3 RMI1 RNASEK RNF113B RNF150 RNF217 RNF32 RNF6 RNPC3 ROBO1 ROBO3 ROR1 RPAP3 RPGRIP1L RPL17-C18orf32 RPL23 RPL36A RPL4 RPL7 RPS29 RSPO3 RTF1 RTKN RUNX1T1 RUVBL2 RYK S100A14 S100A4 SACK1G SACK1H SAMD3 SAMD4A SAMHD1 SAMTOR SAP130 SART3 SASH3 SAT1 SAXO1 SCHIP1 SCN3B SCN4B SCOC SDE2 SDF2 SDK1 SEC11C SEC13 SEC61G SEH1L SELP SEMA3D SEMA4G SEMA5B SEMA6A SEMA6D SEPHS2 SERPINF1 SERPING1 SETD4 SETMAR SFR1 SFRP4 SH2D3C SHC3 SHOX2 SHPRH SIPA1 SIPA1L1 SKA3 SKIDA1 SLC20A2 SLC22A3 SLC23A2 SLC25A24 SLC25A28 SLC25A39 SLC25A5 SLC27A3 SLC28A3 SLC30A9 SLC33A1 SLC33A2 SLC35A1 SLC35C1 SLC35D2 SLC35D4 SLC36A1 SLC38A2 SLC38A4 SLC3A1 SLC6A16 SLC7A11 SLCO4A1 SLFN11 SLFN12 SLFN12L SLFN13 SLIRP SLIT2 SLIT3 SMAD1 SMAD2 SMAD9 SMARCAD1 SMARCC2 SMG6 SMG7 SMIM26 SMIM3 SMLR1 SMOC2 SMS SMTNL1 SNCA SNF8 SNRPE SNTB1 SNX16 SNX29 SNX4 SOCS1 SOD3 SOS2 SOX4 SPART SPC24 SPC25 SPCS1 SPCS2 SPDYE2 SPIDR SPINT2 SPIRE2 SPMIP4 SPON1 SPR SPRTN SPRY2 SQLE SRC SRGAP2 SRP14 SRP72 SRP9 SRPX SRSF9 SRXN1 ST8SIA2 STARD9 STAU2 STEEP1 STK10 STRAP STS STX6 STXBP1 SUMO1 SUMO2 SUN2 SUOX SUPT3H SVIP SYNCRIP SYNE1 SYNE3 TADA1 TAF1C TAF5L TAGLN TBC1D2B TBC1D4 TBX15 TBX18 TBX2 TBX5 TBXAS1 TCEA1 TCEAL8 TCFL5 TEFM TENM3 TET3 TFAM TFAP4 TFB2M TFE3 TFPI TGFB1I1 THAP12 THEMIS THSD7A TIGIT TIMM17A TIMP2 TIPARP TIPE1 TK2 TLE3 TLE4 TMC5 TMCC1 TMCO1 TMED2 TMED3 TMED9 TMEM119 TMEM132C TMEM141 TMEM161B TMEM176A TMEM176B TMEM220 TMEM255A TMEM33 TMEM47 TMEM97 TMLHE TNFAIP2 TNFSF12 TNS1 TOB1 TOMM22 TOP2A TPD52 TPM3 TRAK2 TRAM2 TRAPPC8 TRARG1 TRIM14 TRIM22 TRIM68 TRIP10 TRMT112 TRMT6 TRMT9B TRPC1 TRPM4 TRPS1 TRUB2 TSC22D3 TSEN15 TSHZ2 TSHZ3 TSN TSPAN13 TSPAN18 TSPAN7 TTC12 TTC14 TTC3 TTC39A TTC7A TTC7B TUBB2A TUBG1 TVP23A TWF1 TWNK TXLNG UBA2 UBB UBE2F UBE2V2 UBE2W UBQLN4 UFM1 UFSP2 UHMK1 UNG UPP1 UQCC2 UQCR10 UQCRB UQCRFS1 UQCRQ USHBP1 USP1 USP44 UST UTP23 UTRN VCPIP1 VEGFB VEGFC VEGFD VGLL3 VKORC1L1 VPS72 VSIG4 VWA5A VWCE VWF WASF1 WASHC2A WDR31 WDR44 WDR45 WLS XPO1 XYLT1 YLPM1 YPEL1 YPEL4 YRDC YWHAB YWHAH YWHAZ ZBTB1 ZBTB16 ZBTB4 ZBTB41 ZBTB5 ZCCHC24 ZDHHC20 ZEB2 ZFAND5 ZFHX4 ZFP36L2 ZFYVE16 ZNF106 ZNF20 ZNF217 ZNF24 ZNF267 ZNF281 ZNF319 ZNF366 ZNF385C ZNF394 ZNF417 ZNF423 ZNF425 ZNF446 ZNF480 ZNF511 ZNF559 ZNF565 ZNF572 ZNF573 ZNF585A ZNF613 ZNF623 ZNF641 ZNF658 ZNF682 ZNF7 ZNF831 ZNF846 ZNF92 ZNRF2 ZRANB1 ZSCAN2 ZSCAN20 ZSWIM4 ZYX ZZEF1

Column: 44321_2026_530_MOESM8_ESM.xlsx-Dataset_EV3-Dataset_EV3; 44321_2026_530_MOESM8_ESM.xlsx-Dataset_EV3-Dataset_EV3_A4_correlated_90_genes_biomarker_set
Genes (89): ACSS3 ACVR1 ADAMTS10 ANKRD13C ATF7 ATP5F1E AZIN1 C2orf69 CELSR3 CEP112 CHRNB1 COA6 COMMD3 COPZ2 CPVL CREB3 CYFIP1 DDOST DTL EBAG9 ENOPH1 FASTKD1 FCHSD1 FERMT3 GOLGA6L10 GOLPH3 GPRASP2 GPS2 GSTK1 GTF3C4 H3-3A HACD3 ITSN1 LRIG3 LRP1 LSM5 MAP3K12 MAP7 MAP7D1 MARCHF5 MCOLN1 MDFIC MOCS3 MYO5B NAA20 NAALAD2 NAGK NBN NSD3 OLA1 PDCD7 PEMT PLCB2 POLB POLR2M PRELID3B PTP4A1 RAD21 RAMACL RFX8 ROR1 SLC35D4 SLC36A1 SLC6A16 SMG6 SMIM3 SNRPE SNX4 SRP9 TADA1 TBXAS1 TCEA1 TMEM33 TMEM97 TRAM2 TRIP10 TRPS1 TSHZ3 UHMK1 VEGFC VSIG4 VWA5A WASHC2A YPEL4 ZFHX4 ZNF846 ZNG1B ZNRF2 ZYX

Column: 44321_2026_530_MOESM10_ESM.xlsx-Dataset_EV4-Basal; 44321_2026_530_MOESM10_ESM.xlsx-Dataset_EV4-Markers7
Genes (8): ANKRD30A CD24 EVL FOS HSP90AA1 KDM4B PGGHG TBC1D9

Column: 44321_2026_530_MOESM10_ESM.xlsx-Dataset_EV4-Luminal
Genes (27): ADAMTS12 AP3B1 ARB2A ARRDC3 CMYA5 COMMD10 COX7C HOMER1 LHFPL2 MCC MEF2C MORF4L2 MSH3 PRLR RAI14 RASGRF2 SCAMP1 SERINC5 SLC1A3 SSBP2 TARS1 TBCA TENT2 VCAN XRCC4 YTHDC2 ZFR

Column: 44321_2026_530_MOESM10_ESM.xlsx-Dataset_EV4-AR
Genes (292): ABCA1 ABCC1 ABCC5 ABCG1 ABHD2 ABLIM1 ACSL3 ACTN1 ADAM17 ADAMTS1 ADD3 AFF3 AGRN AKAP12 ANKH ANTXR1 APP ARHGEF2 ARID5B ARNT ARNT2 ARSG ATAD2 ATF3 ATP1B1 ATP2B4 AZGP1 B4GALT1 BARD1 BCL9 BMPR1A BMPR1B BTG1 C14orf132 C8orf76 CA12 CADPS2 CALU CAMKK2 CAP2 CAPZB CARS1 CBFA2T2 CCDC14 CCND1 CD46 CDC42BPA CDK6 CDK8 CDON CDYL2 CHD4 CHPT1 CLK1 CLSTN1 CNKSR3 COG5 COL14A1 COL16A1 COL18A1 COL5A2 CPD CPNE3 CREB3L2 CREM CRISPLD2 CRY1 CSMD1 CSNK1A1 DDX21 DENND2B DGKH DIAPH2 DNAJC1 EFHD1 EFNA5 EFNB2 EIF2S3 EIF4B ELAPOR1 ELF3 ELL2 ELOVL5 EMP2 EPS15 EPS8 ERBB3 ERRFI1 FASN FCHSD2 FGD4 FN1 FSTL1 FTH1 FUT8 GALK2 GALNT1 GALNT10 GALNT7 GFPT1 GFPT2 GLG1 GLI3 GNAI3 GOLPH3 GRB10 GREB1 H1-0 HECTD2 HIBADH HIPK2 HLTF HMGCS1 IARS1 IGF1R IGFBP2 IGFBP3 ILF3 INPP4B INPP5A IQCB1 ITGAV ITGB1 ITPR1 JAG1 JUP KCNMA1 KCTD3 KHDRBS3 KIF5B KRT19 KRT8 LAMC1 LDLR LIMCH1 LMAN1 LMO4 LRBA LRCH1 LRIG1 LRRFIP2 MAL2 MANBA MAP2K4 MAP3K8 MAP7 MBOAT2 MCCC2 MEF2A MGAT4A MGMT MID1 MKLN1 MLPH MMP16 MT2A MYLK MYO5C NAV1 NCAPD3 NCOA7 NDRG1 NEBL NEDD4L NEK1 NET1 NFAT5 NFKB1 NOSTRIN NR4A1 NRP1 NUCB2 NUCLEOLIN OCLN OGT OTUD7B PACS1 PACSIN2 PAK2 PCCA PDIA5 PELI2 PHF8 PHLDB1 PHLDB2 PIAS1 PIK3CB PIK3R1 PITPNB PKIA PKP4 PLCB4 PMEPA1 PMM2 PODXL PPFIBP1 PPP2R2A PRKCA PRKCH PRKD1 PTMA PTPN1 PTPN14 PTPRM RAB1A RAB3GAP1 RAB7A RAI14 RALGPS1 RALGPS2 RALY RBM5 RFX3 RGL1 RIN2 ROR1 ROR2 RRM2 SASH1 SAT1 SCNN1A SEC14L1 SEC24B SEC24D SEC63 SETBP1 SFPQ SGK3 SH3RF1 SHROOM3 SIPA1L2 SLC12A2 SLC38A2 SLC3A2 SLC44A1 SLC7A2 SMAD3 SMARCA2 SMARCA4 SMS SNAP25 SNRK SORBS2 SPRY1 SREBF2 SSBP2 ST3GAL1 STC2 STK39 STRBP SYTL2 TACC2 TAX1BP1 TBC1D1 TBC1D4 TBC1D8 THBS1 THRAP3 THRB TIPARP TLE3 TLN2 TMCC3 TMEM39A TMEM87B TNFAIP3 TPCN1 TPD52 TRAP1 TRPS1 TSC2 TSC22D1 TTN UAP1 UBAP2L UBE2G1 UBP1 USP33 VAPA VGLL4 VIM WDR41 WDR6 WWP1 XBP1 XRCC5 YARS1 ZFHX4 ZHX2 ZKSCAN1 ZMIZ1 ZNF462

Column: 44321_2026_530_MOESM10_ESM.xlsx-Dataset_EV4-Markers1
Genes (20): ANKRD30A ATAD2 CYRIB DOCK10 ESR1 KAT6A LRP1B NCOA2 PABPC1 PATJ PGR RNF213 SAMD12 SGK3 SYNE1 THSD4 TPD52 TRPS1 VAV3 WWP1

Column: 44321_2026_530_MOESM10_ESM.xlsx-Dataset_EV4-Markers2
Genes (30): ACACB ADAMTS9 ARL15 ATP8B1 CDH13 CRIM1 CSMD1 CUX1 DLC1 ELMO1 FLT1 LSAMP MAGI2 NKAIN2 NRXN3 PALM2AKAP2 PALMD PLEKHG1 PLPP1 PTPRD PTPRG PTPRM ROBO2 SASH1 SOX5 SPARCL1 ST6GALNAC3 TCF4 TTC28 ZFHX3

Column: 44321_2026_530_MOESM10_ESM.xlsx-Dataset_EV4-Markers3
Genes (77): ABCB1 AP3B1 APOE ARB2A ARHGEF28 ARRDC3 BCL2 BICDL2 C3 CERT1 CHD1 CLSTN2 CMYA5 COL1A1 COL1A2 COMMD10 COX7C COX8A EEF1A1 EFNA5 EHD1 ELL2 EPB41L4A FBXL17 FBXO42 FER FTH1 GOLPH3 HOMER1 LHFPL2 LNPEP LUC7L MAN2A1 MAP1B MCC MCCC2 MCTP1 MEF2C MGP MLPH MORF4L2 MSH3 NHSL2 NREP PAM PCDH9 PIK3CB PRKD1 PRR16 RASGRF2 RPL13 RPL19 RPL37 RPL38 RPL41 RPLP0 RPS24 SCAMP1 SERINC5 SLC44A1 SNCAIP SOX4 SSBP2 ST8SIA4 ST8SIA6 TACR1 TBCA TENT2 TFDP2 TNPO1 TUBA1A UBB VCAN WDR41 XRCC4 YTHDC2 ZFR

Column: 44321_2026_530_MOESM10_ESM.xlsx-Dataset_EV4-Markers4
Genes (10): AP3B1 CMYA5 HOMER1 LHFPL2 MSH3 SCAMP1 SERINC5 TBCA TENT2 WDR41

Column: 44321_2026_530_MOESM10_ESM.xlsx-Dataset_EV4-Markers5
Genes (16): ARRDC3 CMYA5 COX7C HOMER1 LHFPL2 MEF2C MORF4L2 MSH3 RASGRF2 SCAMP1 SERINC5 SSBP2 TENT2 VCAN XRCC4 YTHDC2

Column: 44321_2026_530_MOESM10_ESM.xlsx-Dataset_EV4-Markers6
Genes (34): ACTN1 ADAM12 BNC2 CLIC4 COL11A1 COL12A1 COL1A1 COL1A2 COL3A1 COL5A2 COL6A3 COL8A1 CRISPLD2 DGKI ENAH FN1 FOXO1 GLIS3 GPC6 ITGBL1 KIF26B LMCD1 MICAL2 NAV3 NFATC2 PALLD PLXDC2 POSTN PRICKLE2 SAMD4A SERPINE1 THBS1 THBS2 TNC

Column: 44321_2026_530_MOESM10_ESM.xlsx-Dataset_EV4-HighAR
Genes (55): AP2B1 ARFGEF2 ARHGEF3 ASH2L ATAD2 AZIN1 CAB39 CD9 CEP83 CPNE3 CSTF3 CUX1 DNAAF5 DNAJC1 DSTN EFR3A EIF2S2 EIF3H EIF5B FAM91A1 GATAD2B HMGCS1 HNRNPC HSF1 IQANK1 KIF5B LNX2 LYPLA1 NAA50 NOP58 NSD3 NUCKS1 PABPC1 PHF14 PLEKHF2 POLB PPP1R16A PPP2R5E RAB10 RAB2A RAD21 RYK SLC35D4 SOX4 TCEA1 TMCC1 TPD52 TRPS1 TTC3 UBE2V2 UBE2W YWHAZ ZDHHC20 ZNF217 ZNRF2

Column: 44321_2026_530_MOESM10_ESM.xlsx-Dataset_EV4-LowAR
Genes (50): ADAMTS17 AP2B1 ARFGEF2 ARHGEF3 ASH2L ATAD2 ATP6V1C1 AZIN1 CALM2 CENPF CUX1 DNAAF5 DSTN EFR3A EIF2S2 EIF3H EIF5B ESRP1 FAM91A1 GATAD2B HNRNPC HSF1 IQANK1 JPT2 LNX2 LYPLA1 MAL2 NAA50 NHERF1 NOP58 NSD3 NUCKS1 NUFIP2 PABPC1 PARPBP PPP1R16A PPP2R5E RAB10 RAB2A RAD21 SLC35D4 SMAD2 TCEA1 TPD52 TRPS1 TTC3 UBE2V2 UBE2W YWHAZ ZNF217
